Source: Rummagene, which extracts columns of genes from supplementary tables. Genes are given as human symbols even where the study used another organism, and not in the table's order.

Genes (12): LCLAT1, LPCAT3, AGPAT5, LPCAT1, LPCAT2, AGPAT3, LPCAT4, MBOAT1, MBOAT2, AGPAT2, LPGAT1, AGPAT4
Column: 42003_2025_Article_7564.nxml-Table_1-Family

Genes (14): AGPAT5, MBOAT2, LPGAT1, MBOAT1, MBOAT7, AGPAT4, LPCAT3, LCLAT1, LPCAT1, LPCAT2, LPCAT4, AGPAT3, AGPAT2, AGPAT1
Column: 42003_2025_Article_7564.nxml-Table_1-Proposed_name

Paper: PMC11779973
